Paper: PMC10943904
Gene lists read by software from the paper's tables and supplementary files (Rummagene). Names were converted to human gene symbols, whatever the organism studied; row order is not kept.

Column: 13567_2024_1283_MOESM1_ESM.docx-0-Gene_name
Genes (13): PPIA RPL32 CDH1 SLC1A1 RPL4 SLC2A1 HPRT1 CLDN12 MUC2 SLC5A1 CFTR CLDN7 CLDN4

Column: 13567_2024_1283_MOESM2_ESM.docx-0-Target
Genes (7): SLC5A1 OCLN VIL1 CLDN4 CLDN1 CLDN7 CLDN5
